Source: Rummagene, which extracts columns of genes from supplementary tables. Genes are given as human symbols even where the study used another organism, and not in the table's order.

Genes (2336): CCAR2 TXLNA TRAF1 NOS1AP CEP131 SURF6 TPX2 SH2B3 KLC1 AFDN ZEB2 FRY MTMR14 SH3RF1 CPSF1 LIN37 IKBKB TERF2IP DAPK3 NIBAN1 PROSER1 FOSL2 ATG9A C1orf198 AHCTF1 ELMO1 MAN1C1 USP36 AMPD3 CADPS GPS1 MTOR CPAP KIAA0930 QSER1 WWP2 SSH3 PPP1R3D ZBTB21 KIDINS220 LARP4B SLC66A2 LIMD2 VIPAS39 NUP98 RABL6 SACK1A WBP11 REV3L DENND3 RIC8A TEX22 CLDN23 RGS9 POLR3E TUT7 HNRNPA0 MYO10 BICC1 RERE RHBDF2 BCL11A GPT ABI2 ANKRD17 LIMK2 NUMB PTOV1 DCAF8 NDRG2 RBMXL1 ESYT1 SSH2 KDM1B ITPR1 PLCE1 STAT1 BLTP3B PHF3 EIF5B PFKL CHAF1A NFKB2 MAST3 KIF1C DFFA CCND2 API5 MED24 BORCS6 LYSMD3 AKAP8L TENT4B TRIP10 LIMK1 PHACTR4 SAMD9 MYOF ARHGAP22 CDK9 STX5 DIP2B RPL19 SACK1G RFFL LARP1 MYO1G CLTC YTHDC2 SYNJ2 SET ALDOC CCT2 ELL3 AP3B1 PKP2 ARID1A DUS3L USP4 MEFV PPP1R13L DDX60L AXIN1 NOB1 IQGAP3 PRRC2B MDFIC SQOR ARFGEF3 DONSON FYRD1 MCM3AP SNX1 CLASRP MAP3K11 COASY HDLBP NFIC MARK1 SRSF3 GORASP1 NUP153 SON MSL1 CARMIL1 STXBP5 U2AF2 AGAP3 RPS7 USP28 CASS4 TJP2 HDAC9 KTN1 MAGI3 NIBAN2 ARHGAP45 SRSF4 SRSF2 ZNF768 USP5 ANKRD12 CCNL1 STRN3 TMED8 PARD3 DAB2IP SHROOM1 CCDC61 BID UNC13B GPATCH2 MYH9 MYO1E XRN2 GPAT3 MEF2A KRI1 MCPH1 IP6K1 MAPK3 PDE3B ARHGEF18 TSPYL5 PSMD11 LIG1 POU2F1 MAP3K1 RBM6 CCT4 TFPI2 HEXIM2 PLIN3 PTPRK TP53BP1 TTC39B IRS2 ABTB3 CD2BP2 PROSER3 SEPTIN10 ALG3 GPR19 RUNDC1 SUFU FBRS CBL HIRIP3 TOPORS FGD3 KANK1 LIN9 COPE MVD MB21D2 ALKBH5 TEP1 CKAP4 FTH1 RPS11 PRRC2C PKD1 RAB3GAP1 ZNF638 TLE3 IKBKE CD34 IFT38 ARID2 HMG20A PPP1R21 ZNF609 CEBPB SH3BP4 ZYX MAP2K3 CLSPN LCP1 STAT5A NUP160 CDH11 CANX DOCK4 MICAL1 TICRR PPHLN1 APAF1 EPN1 ATG4B CLPX RAPGEF1 VGLL4 TTLL12 EIF2AK4 NAF1 UBQLN4 MELK SLC38A10 VGLL2 ZNF721 LARP1B DAPK1 WDR33 FAM110A PDS5A MAP1B CAMKK1 ZNF408 TRIM42 CRELD2 GLIS3 BRD1 LRRC8A CRYBG3 SPINDOC NDC1 SHC1 DOCK6 NCAPD3 DELE1 HSPBP1 BPHL RASAL2 CAMK1 IRF2BP1 CWC22 CC2D1B DHX29 DPYSL2 ZNF276 DENND1A IWS1 PPFIA3 LASP1 RANGAP1 VRK3 COIL IMPDH2 RBM14 NANS SYK PNISR MAN2C1 ANKRD28 IFT122 CABLES1 MCM9 CEP170 THRAP3 PKN2 HSF1 FAAP100 P3H1 BIN1 TSC1 UBR4 RTN4 SPRED2 ILRUN MAP2 EVI5 HJURP ERF CTNNA1 TOR1AIP1 GIT1 PSME3 ATXN7L2 AKAP1 BUD13 SLC45A4 TMEM214 BEGAIN SETD1A TWIST1 TTYH3 ZNF574 MAP4 ITSN1 ANKLE2 WDFY3 MGRN1 CDC20 DBR1 MALSU1 FLYWCH2 TNK1 RLF SNTB1 PAN3 MTRR PEX5L TRAPPC9 ANAPC1 TAPBPL BCL2L13 SIL1 CTNND1 SBNO1 TGFBR2 RBM15B CEP128 AKTIP WDR3 TPRN UNC45A WDR43 HMCN1 DTNA PLCG1 TNC SRRT CARD11 NAV3 ARHGAP19 ERBIN DNM2 SLC26A6 HS1BP3 PDZD2 DNMT1 SMARCAL1 NUP107 RECQL5 MIPEP CSPP1 TNS3 ARRB1 PREX1 ATP2A2 FXR2 SGTA EXOC1 KIF2C CPSF7 SYNE1 FNBP1L NEBL NOM1 UBE3A TENM2 GALNT2 LRCH3 SKA3 PHKB NOA1 RGS12 POM121C ARFGEF1 CHFR DCBLD2 ACIN1 KHNYN CTNNBL1 ARHGEF10 PURB PPP6R3 SCAP MSANTD3 MAP3K21 PKN1 APBA2 WDHD1 FOXP1 TBC1D10B FCRL2 DMXL2 INPP4B CPD RUBCN CAMK2D ENAH NFIA CC2D1A TTK MIEF1 KDM4B NHSL3 FCHO1 ASAP2 PYGL BCAR3 KCTD3 EIF3F CDKN2AIP ATXN2 NECTIN1 SNX17 DDX10 ZC3H13 TRIO TELO2 DOCK1 CAMSAP3 HMGA2 PPL TYMP TRRAP PYCR2 PLCG2 JMY AFF1 EIPR1 DNMT3A CTTNBP2 INO80B MTMR6 PRPF31 TYK2 C2CD3 PRKD2 VPS13C RBM27 NOL12 RAD50 PWP1 CRYBG1 HBS1L HSPA8 DVL2 DIDO1 ARHGAP21 NEDD4L RTN3 RALGAPB NCOA1 ARGLU1 TBKBP1 SMG9 NEDD4 CCDC9 DAB2 KCNK13 DIP2A FSIP2 CCAR1 BAZ2A PM20D1 CEP350 MIF JUNB TTC9 SLC26A2 BCL7C RRP1 ZBTB46 MDN1 TACC2 SYMPK CEP78 MBD1 DPYSL3 GMPS FBXW9 SEMA4B BCL9L KDM3B LYST YJU2 C3 GTPBP4 DUSP6 BAIAP2 NUMA1 BCR ADRB1 EXOC2 TADA3 CCT3 NLRP7 DIS3L2 PLEKHO2 LDB1 RFX7 PHF14 DDX41 ADD2 NPLOC4 PKM SAMHD1 GYS1 CAPG ODF2 LSR COL27A1 ATAD2 SH3PXD2B DOCK8 LRRC41 EPS8L2 GNA12 SLC16A7 OGFR ASPH HNRNPLL INPP5F EPS15L1 NUCB1 RUNX3 MISP APBA1 NEK3 DBNL SRF SLC4A2 GALNT7 RAB12 ETHE1 SYNJ1 SCN3A SRC SRRM2 CENPF ZDHHC8 BRF2 NOTCH2 TRPM2 CUL7 SH2B1 ATXN2L C9orf78 PEX19 MTA2 FTO TRMT2A CIRSR NPAT LIMD1 COG7 ARFGAP1 TRPV4 PPP1R13B DNAJC17 UTP20 SEPTIN9 MTMR10 SHCBP1 PLEKHG2 KLC4 CIT TRMT1 AKT1 AMPD2 GCC2 MAPKAP1 GRB10 PPIG ELK3 MTSS1 ARFGEF2 TYW2 PCM1 ABLIM3 CENPO PDCD4 TFEB HMBS LRCH1 PRKCH SPICE1 PARP8 N4BP1 ZC3H14 NSD2 MAP7D1 BPTF TPI1 AFF4 AFAP1L2 TRIM28 ATAD2B PPFIBP1 EDC4 RGS3 TAF3 NUMBL DMXL1 SPAG1 SRPRA TP53I11 EPN2 GFI1 ANKRD30B ZNF644 IFT54 DVL3 TNS4 GPAA1 FN1 FBXL22 MICAL3 JMJD1C KAT6A MRC2 SIRT6 ATP5F1B DLGAP4 SPAG5 EEPD1 RC3H1 PSEN2 ELOA SMARCC1 MAP3K20 MKNK1 KIF3C ZNF592 FBL LRRFIP1 RHBDD1 KPNA4 OPTN ADGRE5 GRAMD1A EHBP1 CKB NEURL4 RPL28 REEP4 MYH10 FAM168B ARHGAP5 ARAP1 BRF1 NES ANKZF1 HMBOX1 PGM2 ARAP3 SRSF11 RFX5 NEB CASZ1 HECTD4 COG4 LUZP1 USP8 MADD SLC35B2 SP9 RPL22L1 KHSRP AASDH MORC3 TBC1D17 DSG2 ARHGEF11 TBC1D9B RASGRP2 GTF3C1 DSTYK UVRAG POU2F2 CSNK1D MAD1L1 KIF13B VSIR TBC1D22B ADGRL2 BICD1 RECQL4 EPHA2 MED13 NCOR2 ATP13A3 PRP4K DENND5B CCDC86 BRD9 PRKCD GSK3A PLCB2 RBM7 DNMBP ATG16L2 TRPV2 PPFIA1 RNF214 DVL1 GPATCH1 KDM2B MCM4 DTX3L PPP2R3A BICRAL EAF1 PACSIN2 KATNA1 PRMT2IP LRCH4 MTBP ANKIB1 KDM5A NUP88 STRN4 TRIT1 PRDM1 PPP1R12C TMEM119 VIRMA JCAD FRMD4A ZCCHC8 HEATR5B SPAG8 UBAC1 GTF2F1 BMP2K SCAMP2 DCAF5 ARL6IP4 SRCAP ITGB5 ENTR1 EIF4A3 RIC1 GSDMD AMPD1 SVIL DEPDC5 UBE4B KSR1 TATDN2 RASA3 ZFC3H1 EHBP1L1 ATG2B TBC1D1 AFAP1L1 FNBP4 DST FOXN3 GPATCH8 POGZ GALNT3 TXK PTPRJ STIL SDC2 CAVIN3 ZNF629 FOXM1 PYGO2 SLC16A3 SOX15 PRKAB1 GAS2L3 THOP1 NCOA3 TPD52L1 SLA FHOD3 PDZD8 GAB2 ZNF687 ZZEF1 C12orf43 MAST2 VPS13B ANO6 NIPBL WRAP53 SEPTIN2 SF3A1 BTG2 SULT4A1 PTPN7 NCK2 ARID3A RBM28 DUS2 GOLGA4 ARHGAP11A NOC2L TNRC6B KHDRBS1 DOCK10 DTNB AKAP12 CEP170B ARHGAP32 RRBP1 RPL13 FMNL3 HASPIN PLEKHM2 SYTL1 ABCA2 STAT2 SUPT20H TTC7A GMIP DENND4C MINK1 PHF23 JPT1 NRBP2 HNRNPL MLXIPL GRK2 PKDREJ C17orf75 PCNX1 DNAH1 CAD DOCK5 BMS1 AVL9 RBM26 MTMR4 GPA33 TRIM3 EFHD2 POLR1F POM121 OSBPL3 ITPR3 ILK RHBDF1 ATM SLC9A1 NECTIN2 CHAF1B ACSS2 TMC4 C2CD2L S1PR2 TRMT1L ZFP36 RSBN1L EXOC8 FLII PLEKHA4 TASOR SGTB TP53 SP1 BCAR1 NOS1 RPS2 MARF1 SMG7 SEC61B SNX25 TTC38 BCL6 SCAF8 CEP43 MVB12A PHIP SLC38A2 RPRD1A NUP155 DBN1 TIMELESS QSOX1 UBE2O FOXK1 NCOA6 NHSL1 TTC14 CNNM3 ZHX3 SLC12A6 LCP2 ITGB4 SNRK CEP152 COG3 ZBTB7A ATL2 MAP4K1 CXXC5 GON4L PPP1R14C BRPF1 ICAM1 DEF6 FLCN INTS12 HYCC1 RPS6KA4 CIRBP THOC5 UBL7 AREL1 NCOR1 POLR2A SDAD1 KCMF1 PPFIBP2 ARHGEF12 NBEAL1 ITPRID2 PTH1R EPS15 SHROOM3 EMSY PPAN GAPDH CD276 CDK13 DBI SUGP2 CLCN7 TRIM2 RBM39 PLPP6 NUP214 EIF4E HNRNPUL1 SATB2 MPRIP SRGAP1 SETD2 KCNIP2 CENPB HNRNPM BAIAP2L2 NRF1 ESS2 KMT2D MATK E2F7 NHERF1 RAPGEF2 STX4 AGAP2 FERMT2 ARHGAP9 BTG1 TNRC18 CLIP2 RNPEP TBC1D2 DTX2 TBC1D16 LPIN1 SNUPN MARK4 TMEM94 NOP9 ITGB7 RRP8 ZFR SLU7 OSBPL1A SFSWAP RAP1GAP2 PARD6G PAXBP1 EVPL HERC1 FBXW5 DNAH7 RPTOR DHCR7 TRPM7 PLCH2 HP1BP3 FZR1 WDR11 FYCO1 CAV2 NBEAL2 ADAM22 RPL23 GGA3 SYNRG TP53BP2 VPS50 STK11IP C16orf54 SPG21 MAST4 R3HDM2 CIITA SIPA1L3 ABR HRH1 GSE1 PIP4P1 MKI67 SLBP RALY ESYT2 AMBRA1 STX1A CYBA MAVS HADH METTL1 RRP1B RIPK2 RFC1 DCAF1 ZNF503 ARHGAP17 GABRA4 TRERF1 MYCBP2 SORBS3 PML DAP EPS8 PLEC DGAT1 SEC16A MIIP FAT2 KDM2A SAFB IMPA1 RAPGEF6 RCSD1 PAK4 EPS8L1 BAG1 DDA1 MON2 PDLIM7 RAB11FIP5 ARHGEF40 RASSF4 BRSK1 AATF DHX34 MYO5C CD244 SEC14L1 LRBA IFI35 FOXO3 ZBTB48 GTPBP1 SLC12A4 NFXL1 MARCKSL1 BAZ1A ZBTB47 ZNF395 SNX8 ARHGDIA LLGL2 WNK1 GNB2 MPHOSPH8 UFL1 STIM1 WDR91 TMEM201 BRAP CNTLN BAP1 INF2 BRD3 ATG2A HDGF NUP133 STRN XRCC1 MTMR2 STAG1 DGKD PTPN23 GATAD2B NSUN5 TASOR2 GIPC1 NEK9 SENP1 DOT1L ENDOV XPC INTS7 CORO1B HCLS1 CDK14 BACH1 ZNF362 SAP130 ITSN2 CDKN1A PXN SLC26A11 NCBP1 DCAF12 CUL4A ABCA1 AHNAK2 PDCL3 IRS1 MYO5A TMEM131 CASKIN2 HNRNPU SMG5 CLN6 CTU2 ANKRD54 USP32 HDAC5 SZT2 BRMS1 TRAF2 HPS5 RNF123 HDAC4 VPS13D SCAMP3 SMARCA5 SPEN DOCK2 DNTTIP1 PSD4 RABGAP1 AAK1 LRRK2 SNX2 SLX4 JUN BLTP3A RIF1 GLCCI1 SPHK2 MYO18B CNP PSD3 MDM4 KCNAB2 PDE12 DGAT2 BAG3 BRCA1 CD4 MSANTD2 ZNF697 ANKS1A SNTB2 CHD8 MRTFB GREB1 C1orf116 GOLGB1 ZNF784 ARHGEF1 SCAF4 ZFAND2B UBXN1 ELL PHF2 RAB11FIP2 ESF1 RIN2 MCM5 EIF6 SETD1B FBXO46 GRIK1 ILF3 ZNF692 MARK2 PTMA MIDEAS KIF15 KMT2C CCNE2 EPB41L1 RPL3 NR3C1 HACE1 TET2 ZFYVE16 ACAP2 LAT CUX1 SCRIB MAP2K2 LAD1 FAM217B TNFAIP3 UNK SACK1H EPB41L3 MCM6 SPAST OBI1 CHD1 TFAP4 PRKAG2 TCOF1 VPS51 STK10 PLEKHA2 MBD3 CDK18 CDC42EP4 YJU2B CHMP7 FSCN1 CDCA2 CLASP2 EAPP POU4F2 CBX8 FNDC3B RBM15 EGFR DCTN2 RBM23 MCC PNKP PIMREG SLC4A9 RIPOR1 DENND4B CDC37 SIN3B SUZ12 PARP4 PDAP1 TRAPPC10 PARVB AKAP11 SIRT2 DNAJB1 ASCC2 MAP7 CDC42BPG PNPLA6 PKP4 TTN FLNB ZMYND8 RTKN RREB1 TKT FAT1 CCDC92 LUC7L SYTL3 GDPD5 GLYR1 SPTBN1 TOX4 RANBP1 SCYL3 SPG11 IFI16 VPS4A GIGYF2 RPL4 CCDC9B RANBP10 PRR14 RPLP2 KANK4 NEU3 RAPH1 HLCS PI4KB AHNAK MAP3K4 POP1 LENG8 SCEL MVP CDK5R1 ABHD3 ATF7IP MACF1 CDK11A NDUFV3 HOMER3 PLPP7 NEK1 EEF2 CXADR DAPK2 MTCL1 ARHGEF16 NCF2 MIB1 EIF3G SIPA1L2 SRGAP3 MYC DDX17 CXXC1 SORT1 DDX42 TANC1 SP110 PELP1 RELCH MICALL1 ADD1 SYNE2 CPEB2 VAMP4 FRMD8 CEP76 PLEKHG1 MTUS1 PITPNM1 KATNB1 CELSR1 RRP36 HRC MRTFA SDF4 GPR35 JAK2 CRTC2 SAFB2 SEMA4A ROBO1 CCDC97 STAT3 COG1 BAZ1B PTPN12 PHF20 TRAPPC8 ACOT8 PLEKHA5 LEMD3 ZNF281 SMTN GATAD2A KRT19 NELFB CWF19L2 LATS1 MCRS1 UNC79 FBXO41 MICAL2 FAF1 MST1R PLEKHO1 TBC1D14 ADCY8 SUN2 PCNT ZFYVE26 KLC3 SH3PXD2A AJUBA CALD1 ADCY6 PHF12 AHRR MYO9B DHX30 BCKDK TLE4 SUN1 SIPA1 FBXO38 EP400 UTP18 BACC1 KDM3A PEX10 PLEKHA1 PPP1R12A MCM2 TOMM22 DGKZ MRE11 RSF1 DHX8 CBLB TBXA2R OCIAD1 NUFIP2 TRIM56 BRAT1 VILL CACTIN VASP SUPT5H GPR156 SDE2 PACS2 RSRP1 RNF20 RASAL3 MAP3K7 PNPLA2 CDC27 TTC28 TRIM25 NFKBIE SART3 PHC3 UBR1 EIF3J PIK3R5 GUCY2D PRPF38B BICRA MZT2B ARHGAP23 ZNF672 CHAMP1 MYO1F POLR1G ZC3H12C DSP BLOC1S3 MED15 TRAPPC14 CCDC149 PCDH1 RALGAPA1 NISCH STIM2 FBXO4 PEAR1 ANK3 LMNA SH3GL1 PTK2B ANLN WDR77 ZNF512B DENND1C ZNF521 MYRIP OTUD7B CDK10 STARD13 TJP1 JMJD6 CEP290 ZSWIM8 ADAMTS13 MYO18A NACC1 INPPL1 SEC31A SYNPO TLN1 ITGA4 ERC1 RALGPS2 CRTC3 FCRL3 GIGYF1 MLLT1 C19orf47 SH2D3C SHOX2 PPP6R1 CEP135 HIVEP3 XIRP1 SIGLEC7 TRAF6 SOBP CDK17 PTDSS2 MIER2 ZNF446 IQGAP2 PPP4R3A FERMT1 NAV1 TACSTD2 JDP2 NADK ATP2B4 PLD1 NUP205 PKMYT1 ATRIP ARHGAP30 DLG1 GRAMD4 PDLIM4 TP63 TOM1 PIK3CD COPA PGM2L1 CTIF YAP1 EVL ANAPC2 U2SURP ARFGAP2 FYTTD1 ZFYVE19 INTS3 TOP1 FBRSL1 PFKFB2 TANK FBXL19 MAP4K2 PAWR GNAS ASTN1 EIF4ENIF1 PTGER4 RFX2 ADGB UBN2 CHD3 ITPKB RNPS1 SYVN1 ARK2N STRIP1 STEAP3 KPNA5 NFAT5 ALAD GOLM2 BASP1 PDLIM2 BLTP1 CD44 CPSF2 BCL9 KRT18 ANKRD27 NCOA7 KNTC1 TAOK3 SIRPA PPP6R2 JUP GOLGA3 ZFP36L1 CCDC88B DYNC1H1 SPAG9 CLEC16A AFAP1 TK1 NELFA SMARCA2 MOV10L1 MAFB RNF25 RAB3IL1 APC RIMS3 IGF2R SH2D5 HTT TBC1D22A WRNIP1 ARHGEF7 CGREF1 DDX59 NOP2 AGPS RAD9A WDR62 LAMC2 ARHGAP35 ATXN1 DCAF10 PFKP ARHGAP31 ZNF217 BCL2L12 EEF1D MSL2 POLDIP3 KDM4A PDXDC1 MPDZ POMK TSLIG3A TGM2 PLA2G4A TGOLN2 PCDH15 BLM MBP OSBPL10 DCLRE1C RAB11FIP1 PSMB10 TMEM51 CTTNBP2NL SLAIN2 FAM193A AGFG1 NF1 TNIP1 EXOC7 NASP BOD1L1 EDC3 TTC3 COL17A1 TMEM184B VIM CPNE3 EIF4H ADCYAP1R1 CTDP1 NRDC BABAM1 E2F4 BICD2 ZNF516 NCF4 ZNF668 CYBC1 ZNF341 KANK2 NECAP2 TPD52L2 RBM4B SMG1 TDG UNC13D OPLAH WIPF1 RALGAPA2 REPS1 GPRC5A PHLDB2 RXRA HELZ2 CEBPZ PPP1R37 SETX VCL ERMAP HSPA4 CLASP1 ADRM1 ADGRA2 CYP11B1 LRRC4B PHETA1 CAMKK2 CHD9 TAB1 MSH6 POLD2 CGN GEMIN4 CREB1 IFNAR2 SLCO2B1 PLCB3 DENND4A RNF126 TCEA1 DDX55 NUP188 RNF31 MAP4K4 HDGFL2 PACS1 NFRKB PCLO ACTN1 SLC17A5 VSX1 PLCD1 CAMSAP1 KMT2B ADAR PWWP2A APC2 DMAC2 ZC3H4 MUS81 TSC22D4 CCNL2 YTHDF2 DCAF15 LRWD1 WDR4 TWF2 DNAH3 SLC1A5 EML3 NF2 LAMTOR1 SMARCC2 CYBRD1 LRRC47 INCENP NCAPH2 PPP1R16A IL17RA CTTN ESCO2 FEN1 FMNL1 TFIP11 SCAF1 PPP1CA TONSL DOP1B ATG13 GAPVD1 AFG2B SASH1 GAS2L1 PNN SEH1L GBF1 C2CD2 MIB2 TRIM29 HEATR1 MIA3 HDAC7 RPS6KC1 EEF2K FARP1 DCP1B SH3BP5L PCBP1 SLC12A1 EHD4 SENP3 OSBPL7 SWT1 TCF25 KCNQ1 CRKL UCKL1 BHLHE22 ACLY KIF23 ADGRV1 KCTD2 DSG3 IL16 CFAP43 DCAF6 USP20 CRIP2 FAM177A1 USP34 CREBBP CHPF2 ZC3H18 SPATS2L NUP210 PCNP ANKRD11 KLC2 ATP1A1 OTUD4 AKNA VASH1 PLXNC1 LRP4 PKP3 ASAP1 MTCL2 ARPC1B OSBP TMCC3 TOP2A CHLSN MAPKBP1 NCOA2 ZSCAN29 ULK1 STARD10 CARD9 SMCR8 ITGB2 HECTD1 PARP10 IRF2BPL TRAPPC12 BAG4 TRIM11 KLHL36 TJAP1 RB1CC1 DISC1 TAF12 HEXA ANKRD13D TUBB6 PTPN14 BRD4 SQSTM1 FAM53B FAM110B SP100 CACNA1E SLC27A3 C8orf33 HSPB1 ABHD15 ASPSCR1 ZMYM4 PBXIP1 HSPA4L C9orf40 SPECC1L KMT2A TMCC1 FYB1 FAM91A1 UHRF2 MYL6 TBC1D9 KIF18B INTS1 KIF21B FOXK2 HMOX1 RBBP6 FBXO28 EXOSC5 TPCN1 MAP1S SLTM WDFY4 ABL1 REXO1 ZNF318 TRIOBP TFPT CDCA5 ZNF335 SNRNP70 PCF11 TPM4 TOE1 FRYL GPALPP1 NCOA5 HSD17B4 STX12 RUNX2 DYNC1LI1 FANCE ABL2 KLHDC4 ICE2 TNIK EIF4G1 LSP1 RBM33 SLC16A10 TMEM63B SND1 SPATA2L BCLAF1 FAM110C RCC2 SNX6 PHACTR3 NCAPH SF3B2 BIRC6 NT5C SLC35H1 LEPR SMAD3 ABCC3 PI4KA TRAF3IP3 PIK3R2 RPL18 RETREG2 INPP5E FHOD1 NFATC2 ORC1 ATR WDR37 PSTPIP1 QRICH1 ARHGAP24 LDLRAP1 ABLIM1 CYP2A13 DHX57 SNRNP200 ARHGAP25 ROCK1 TEPSIN GIT2 PIGR IKZF1 CBX4 NAA30 MICALL2 SLK EPPK1 RRAD METTL3 KIF13A BRWD1 CCDC8 OSBPL5 ABCC4 PIKFYVE PACSIN3 CPSF4 SEPTIN5 PLEKHG5 SHB UBN1 MZT2A PBRM1 IGFBP5 PTPN6 TCF20 RMDN3 CENPH SLC30A1 NXN NGDN DNAJC7 SLC4A4 SEC24B IREB2 MTSS2 RAB44 DTWD2 ALDOA PSMA3 ATN1 RSBN1 CDK5RAP2 AFTPH GPRIN1 FAM114A1 SMARCA4 PHLPP1 SF1 TBCC GTF3C2 DEAF1 ABI3 BLNK PARP1 UBR5 FOXP4 CDC23 DOK1 NCKIPSD HERC6 MTA1 RICTOR PALLD VCAN TBC1D4 TPR PRR12 MBD2 PHRF1 RPL36 APOBR KIF21A ALS2 C19orf33 NIN AP2M1 FAM53C PARP14 BCAS3 NR1H3 FERMT3 SH2D3A CEP192 SMC4 KATNIP PTPN22 PRDM2 WIPI2 KIF22 PIK3AP1 MON1A DOK3 SOX9 EIF3A SOWAHC ADAMTSL1 RESF1 MTMR3 PLAUR CCM2 SRP72 DDX51 TBC1D2B FNTA ZBTB17 PRAM1 CFAP410 RPL18A DOK2 SPECC1 SRSF9 SUPT6H ALX1 BTBD7 WTAP LAT2 TOMM70 VAPB SERPING1 ADAM17 TGFB1I1 BARD1 CBX6 KIF24 ZNF608 SUCO HGSNAT CHERP ABCC1 RETREG3 COL19A1 DDI2 SPTAN1 SIN3A ARHGEF2 SORBS2 RASSF1 SLC2A6 PCIF1 AKAP13 CDC42EP1 PROSER2 LMO7 NUP93 EFR3A CAAP1 TMEM154 NPHS1 BCKDHA PRKD3 PIEZO1 TSC2 BAD HSPH1 MED1 DGCR8 PUS1 CNOT12 PSMD2 TAOK2 RANBP3 EYA3 SCAF11 GPX1 PRAG1 OXR1 MGA NOP14 SRRM1 RANBP2 CCR1 TCF3 TMEM230 TAGAP RIN1 DIAPH3 CLIC3 NCAPD2 LSM14A PURA PEAK1 TRAF7 FAM219A TANC2 TUT1 RAD54L2 ELF2 RSL1D1 FILIP1L HAUS6 KIAA1217 NDRG1 LMNB2 ZC3H6 POLR1A NCBP3 SEL1L N4BP2 FZD6 PPP2R5E PI4K2A ASXL2 CUL9 FAM117A THEMIS2 LARP7 DDX39A SCLT1 FMNL2 CIC SLC35F6 TREX1 TYROBP TOP2B MYO9A WDR47 FUBP3 CRTC1 USP31 FOXA1 RASSF2 GCK JPH1 PCNX3 IL1RAP CDC42BPB FNBP1 ATP13A1 EPB41L2 ALPK3 RAVER1 SSH1 NOP58 IGF2BP3 RPRD2 DDX54 FARP2 PTBP1 MTMR9 CCDC6 MPLKIP PHLDB1 NEK6 ARID1B IQSEC1 CSTF2T CHTF18 PTPN13 FRMD4B SNX20 ZMYM2 MAPK8IP3 STUB1 NFX1 MYBBP1A TACC3 HIVEP2 SDK1 CAV1 CHD7 OTUB1 MCM3 SLC43A2 ARHGAP10 LNPK NOL8 EIF2A GAK SIK3 DCK INO80 RBL2 CLN3 WWC2 MED13L KCTD12 PLEKHG3 SAMD4B LRPAP1 MAP3K3 SAMD4A SRFBP1 PDLIM5 WDR59 TMPO NOLC1 SCYL1 USP43 RO60 SREK1IP1 PPP1R17 ANO1 GRIP1 PKP1 TSSC4 NFATC1 DLG5 FICD RBL1 NFIB ADCK2 SLC8A1 TRMT5 TLK1 ADCY9 KRIT1 SHANK2 UTP3 RPS6KA1 AGPAT5 POLE4 ZC3HC1 STK11 RAB40C INTS10 CNTROB ZNF106 SH3BP1 KDM1A RPS3A RRN3 EPN3 NRAP MAT2B RGS14 GBP2 WDR7 DOCK9 PRKAB2 VAV1 TSPAN8 GPSM1 SLC20A2 NAT10 NAPRT MEF2D TRIP11 SLC25A46 APTX WDTC1 UBAP1 HERC2 EP300 PSMD3 SUGP1 RUFY2 TNS1 AP3D1 EIF3B CARHSP1 TMF1 CMTM4 AGO2 SOS1 CCS BUB1 FAM120A NFYA CHD4 BBX DDHD1 FASN ETV6 TARBP2 PGM1 FRMD6 MARK3 CAVIN1 ITGA5 RBM12B ACD HEBP2 NBN TRIP6 TRAF3 WIZ TBC1D10A CNOT3 GID8 FARSA MMACHC
Column: 41467_2023_41442_MOESM6_ESM.xlsx-Association_test_PHgenes-Gene
Caption: predict75–77, but have more understandable molecular consequences than gain-of-function or synonymous mutations. We identified 196,8**3**  Supplementary Data 3

Genes (117): TOMM22 IPO7 GCN1 CPS1 HNRNPUL1 MRPS30 RNH1 NUP93 FDFT1 MYO1C SQSTM1 PCMTD1 SDC1 RPL13A TNPO1 EEF1B2 RUVBL1 CPSF1 HNRNPA0 PYGB MRPL4 CCAR2 P4HB SMC2 HSPA4 ALDH2 UBR5 IPO5 CSE1L CPSF3 INF2 EEF1D RNF213 ATP2A2 TPM4 HSPB1 MRPS34 VCL DARS1 COPG1 CRAT SRSF2 IMMT TUBB4B SEL1L UTP20 MAZ COL18A1 LAMB1 CANX CPT2 IDH2 HSPH1 AHNAK MRPS5 HYOU1 SMC4 MYH14 PDS5A LENG8 XPO5 SVIL LAD1 MRPS35 LRPPRC PTCD3 CCT4 IRS1 DNAAF5 DYNC1H1 NIPSNAP1 CPT1A HEATR1 RPN1 DHCR7 MYH10 ZFR MRPL50 MCM3AP HSPA2 RUVBL2 UNC45A GBF1 AKAP8L EPRS1 ILF3 NCAPG2 MDN1 HSPA8 IRS2 ERLEC1 MMAB CPSF2 ABCC1 WDR33 MRPL44 IPO4 MRPS9 CPSF4 CCT3 NOP9 RALY NOC2L ACO2 IFI16 ADAR FANCI PIK3R2 CYP24A1 REEP5 DNAJC7 AGRN SF3B2 NUP205 PIP4P1 LAMA5 PABPC4
Column: 41467_2023_41442_MOESM6_ESM.xlsx-Association_test_PPIgenes-Gene
Caption: predict75–77, but have more understandable molecular consequences than gain-of-function or synonymous mutations. We identified 196,8**3**  Supplementary Data 3

Genes (66): USP8 OTUD4 RTKN CAVIN1 PLEKHG3 SYNPO LRRFIP1 FOXK1 NDRG1 PXN EEF1D EPN1 EIF4B NUP210 NCK1 ABCC3 TP53BP1 BCLAF1 EIF4G1 CNOT12 ARAP1 TRAF1 GAPDH ALDOA NUMA1 AFAP1L2 FSCN1 PTK2 INF2 AHNAK EPS15L1 MTSS1 MAP4 CRYBG1 SRRT LAD1 RANGAP1 MICALL1 CEP170 PRKAR2A ARFGAP1 S100A9 ADD1 GTF2F1 SQSTM1 LRCH4 STX4 ZYX TNS4 PKN1 ACIN1 PFKL RPLP2 SRRM2 EPS8L2 VPS4A ATXN2L TSC2 BASP1 WASHC2C DOCK8 HNRNPA0 SLK ZC3HC1 ARHGAP45 DCAF8
Column: 41467_2023_41442_MOESM6_ESM.xlsx-List_of_pLOF_and_PHsite_ABgenes-Tested_Variants
Caption: predict75–77, but have more understandable molecular consequences than gain-of-function or synonymous mutations. We identified 196,8**3**  Supplementary Data 3

Genes (134): ARHGAP45 TSC2 MBD3 AVL9 TRAFD1 DOT1L PEAK1 DMXL1 TAB2 EPN1 NUMA1 PRKAG2 TP53BP1 CDYL MORC2 IKZF1 CSPP1 GIT1 SYNPO MAP4 USP8 TSLIG2 ZC3HC1 GTF2F1 ATXN2L CRYBG1 VPS4A SETD1B PPP1R16A PXN ARAP1 RASGRP2 PKMYT1 PHLDB1 EPS15L1 CIC SLK DCAF8 TNS4 FOSL2 SEC14L1 DOCK8 RHBDF2 AHNAK ADD1 KMT2D REEP4 MIDEAS TFEB FTO DTNA PHACTR4 AFAP1L2 BRD1 S100A9 MICALL2 INF2 DDA1 RANGAP1 TNIK RAP1GAP2 ARFGAP1 CCDC9B SP9 BCLAF1 EIF4B SH2D3A RASSF4 ABCC3 PKN1 GEM EIF4G1 MICALL1 WASHC2C NFATC1 CDKN1A LRRFIP1 EPS8L2 BASP1 OTUD4 TERF2IP SH2B1 TRAF1 EEF1D ZYX HERC1 NCK1 ALDOA CAV2 CRTC1 ZBTB46 MAST2 TRIOBP SQSTM1 TBC1D10A KLC2 GAPDH PLEKHG3 NDRG1 LAD1 CCDC86 NUP210 IQSEC1 ABHD3 FHOD1 GPSM1 CAMSAP3 PFKL ULK1 PRKAR2A VRK3 RTKN TRERF1 PLEKHG2 LRCH4 NCOR2 CEP170 HNRNPA0 SIPA1L3 SRRT ACIN1 RPLP2 MTSS1 SHB DLG5 FOXK1 CNOT12 NHSL3 STX4 SRRM2 ARFGEF3 FSCN1 CAVIN1 PTK2
Column: 41467_2023_41442_MOESM6_ESM.xlsx-List_of_pLOF_and_PHsite_PHgenes-Tested_Variants
Caption: predict75–77, but have more understandable molecular consequences than gain-of-function or synonymous mutations. We identified 196,8**3**  Supplementary Data 3

Genes (6): SQSTM1 INF2 HNRNPA0 EEF1D AHNAK LAD1
Column: 41467_2023_41442_MOESM6_ESM.xlsx-List_of_pLOF_and_PHsite_PPIgene-Tested_Variants
Caption: predict75–77, but have more understandable molecular consequences than gain-of-function or synonymous mutations. We identified 196,8**3**  Supplementary Data 3

Genes (288): MMAB HNRNPR DNAJA1 HSD17B12 TAOK2 AHNAK PRKCA IMMT PIM1 TRIM28 MAZ HNRNPUL2 HNRNPUL1 IPO4 LAMA5 MSMO1 MYH14 SIRT1 ZFR RACK1 CSNK2A1 CDK1 SF3B3 PON2 CCT3 ERLIN2 MRPS34 IRS2 NAP1L1 MRPS31 ZC3HAV1 IPO7 CPSF1 DHCR7 FIP1L1 EEF1D ILF3 UBR5 TNPO1 SUPT16H RPL13A MAP2K3 ERLEC1 LENG8 PRKACA RPL10A PAK2 C11orf58 EIF2AK2 SSB VDAC2 DBNL ATR MDN1 HMGA1 RPN2 HSPA4 CLK2 HEATR1 CALU COL18A1 SQSTM1 CPT1A CDK2 MRPL18 PIP4P1 DDX1 CSNK1A1 RPS6KA3 SRSF3 UTP20 SDC1 WDR33 SRSF2 ATP6V1A STMN1 IFI16 SVIL PRPF39 ANXA2 RPS6KB2 S100A10 MAP2K6 CAMK2G MRPS27 RNF213 HIPK2 AKT1 SYNCRIP CPSF4 DNAAF5 MAPK13 XPOT RUVBL2 MBD1 RRAS2 PRDX3 DYNC1H1 GPC6 GSK3A MRPS30 PCMTD1 SERBP1 SMC4 SF3B2 UNC45A CAMK2A TPM4 CPSF3 PCNA C6orf47 GCN1 SPTLC1 SGK3 LAD1 ETFA CPS1 HNRNPA0 INF2 IWS1 ZNF326 THRAP3 MRPL4 MRPL22 PRKCE RCN2 MYH10 ATXN10 WNK1 AURKA PIK3CA MAP2K4 HSPA8 CTNNB1 TOMM22 ATP2A2 TUBB4B CDK4 PDPK1 DARS1 CSNK2A2 NIPSNAP1 PIK3R2 RALY CORO1C LRRC59 MAPK3 IARS1 PRKCB TNPO3 SGPL1 LATS2 CS ABCC1 PLK1 ACO2 NUP93 HNRNPAB RPS6KB1 NLK ACSL3 COPB1 MAPK12 MYO1C PDS5A HADHB DHX15 PCID2 SLIRP NCAPG2 AURKB ATP6V1B1 GBF1 BAG2 CCAR2 CAND1 IDH2 FANCI DNAJC7 GLS BCR CRAT RPN1 REEP5 LRRD1 PDCD2 ACAT1 HYOU1 PDCD5 HADHA PCYOX1 CANX LATS1 HSPA2 ILK ANO3 MRPS22 MAPKAPK3 MRPS35 GSK3B MLF2 SF3B1 SNRPF NOC2L THUMPD1 CYP24A1 SEL1L DCTPP1 IRS1 AKT2 AKT3 RPL35 DAP3 ENY2 MRPL50 LAMB1 MRPL44 PRKD1 CCT4 VCP RAN LARP7 SNRPD2 BAG5 ILF2 SMC2 PRKG2 RNH1 COPG1 NUP205 PRKDC ATP5MF MAPKAPK5 PYGB VIM HSPH1 DHX9 DYRK2 ADAR GTF2I CAD VCL ALDH2 ZNF346 RUVBL1 SGK1 PAK1 PRKCQ MRPS18B CPSF2 LRPPRC MCM3AP MRPS9 MTOR NOP9 FDFT1 HNRNPC HSPB1 PTCD3 MRPS5 PABPC4 MAPKAPK2 RPSA BCKDK RARS1 CDC7 IPO5 MAP2K1 DAPK1 RAF1 SRRM2 RPS6KA1 MRPL49 PRKG1 P4HB STAU1 XPO5 MRPL1 EEF1B2 EPRS1 AKAP8L TCP1 CDK5 CPT2 AGRN CSE1L XPO1 ATM
Column: 41467_2023_41442_MOESM7_ESM.xlsx-IAVsiRNA_CellViability-siRNA_Target_Gene; 41467_2023_41442_MOESM7_ESM.xlsx-IAVsiRNA_Infectivity-siRNA_Target_Gene
Caption: and kinase factors in IAV infection, we adapted an arrayed siRNA screening approach81 in A5**4**  Supplementary Data 4

Genes (55): UBR5 RUVBL2 MAPKAPK5 SEL1L SSB DNAAF5 HNRNPC P4HB DNAJC7 ZC3HAV1 COPB1 XPO1 MYH14 SERBP1 SF3B3 ACE2 INF2 RAN LATS2 PRKDC MAPK3 PDCD2 PYGB ATP5MF HNRNPUL2 SVIL SNRPF TNPO1 MYH10 AURKB SRRM2 TOMM22 ABCC1 ANO3 AURKA CSE1L MAPKAPK2 VCL CCT4 DNAJA1 MAPK12 CORO1C CSNK2A1 DYNC1H1 AHNAK SRSF3 MCM3AP HSPA4 FANCI PCID2 ATP6V1A DHX9 SNRPD2 GPC6 UNC45A
Column: 41467_2023_41442_MOESM7_ESM.xlsx-SARS2siRNA_CellViability-siRNA_Target_Gene; 41467_2023_41442_MOESM7_ESM.xlsx-SARS2siRNA_Infectivity-siRNA_Target_Gene
Caption: and kinase factors in IAV infection, we adapted an arrayed siRNA screening approach81 in A5**4**  Supplementary Data 4

Paper: PMC10533562 (part 2 of 4)
